Source: Rummagene, which extracts columns of genes from supplementary tables. Genes are given as human symbols even where the study used another organism, and not in the table's order.

Genes (13): FOXRED1 TIMMDC1 TMEM126B NDUFAF3 NDUFAF1 NUBPL NDUFAF4 ECSIT NDUFAF5 NDUFAF2 ACAD9 NDUFAF6 NDUFAF7
Column: fmolb-03-00043.nxml--Interactors; fmolb-03-00043.nxml--Assembly_factors
Caption: Acyl-CoA dehydrogenase 9 (ACAD9) is a 6**2**  Currently identified pathological mutations in CI assembly factors causing CIDNDUFAF1NDUFAF2NDUFAF3NDUFAF4NDUFAF5NDUFAF6NDUFAF7FOXRED1NUBPLTMEM126BACAD9ECSITTIMMDC1

Paper: PMC4992684
